Source: Rummagene, which extracts columns of genes from supplementary tables. Genes are given as human symbols even where the study used another organism, and not in the table's order.

Genes (8): MLH1 MAP2K4 TGFBR2 TP53 BRCA2 AKT2 BRAF KRAS
Column: v1.xml-Table_1-Gene_Symbol

Genes (22): PENK UCHL1 RARB ZNF415 CNTNAP2 NPTX2 SOCS1 S100P TFF2 S100A4 CLDN4 PSCA CCND2 TFPI2 BNIP3 LCN2 FOXE1 ELOVL4 SFN MSLN RPRM SERPINB5
Column: v1.xml-Table_3-Gene_Symbol

Genes (8): TFPI2 UCHL1 PENK NPTX2 CLDN5 RPRM LHX1 RELN
Column: v1.xml-Table_4-Gene_Symbol

Paper: PMC3107523
